Paper: PMC12316099
Gene lists read by software from the paper's tables and supplementary files (Rummagene). Names were converted to human gene symbols, whatever the organism studied; row order is not kept.

Column: zqaf030.nxml-Table_2-Transcription_Factor_Upregulated_Genes
Genes (5): ERG RARA RUNX2 STAT2 TRIM63

Column: zqaf030.nxml-Table_3-Transcription_Factor_Upregulated_Genes
Genes (5): IRF4 MECP2 STAT1 STAT2 TRIM63
